Source: Rummagene, which extracts columns of genes from supplementary tables. Genes are given as human symbols even where the study used another organism, and not in the table's order.

Genes (395): GPC3, WNT7B, LAMC3, SAT1, WSCD1, CST3, STRN4, LHX5, KLHDC8B, LTBP1, COL3A1, CDH2, OTX1, RGS16, PDPN, SYT11, ELAVL2, TMEM132D, NLGN3, FOXF2, TCF7L2, AIFM1, PKDCC, PHLDA1, FLNC, HPRT1, VAX2, PDE1A, TUBB2B, ANP32B, MYO10, CD99, FAM50B, MXRA5, ECHDC3, CAPRIN1, CARHSP1, MFGE8, SCRT1, EPCAM, UNCX, SLC22A31, PHF6, NECAB2, MAGT1, DCN, ADGRG1, COTL1, TCEAL4, CDH20, AKT3, PCDHB5, DLX1, PFKP, ATOH1, EXTL2, TCF7L1, FOXC1, PODXL, ZCCHC12, NHLH1, WSCD2, MASP1, EMX2, IRF2BPL, RPL10, IL13RA1, PDGFRA, ST7, POU3F4, BST2, STMN3, DHCR7, THBS3, EPHA4, SST, NSDHL, PCBD1, RTN4RL2, TRIL, RHBDL3, CALB1, HTRA1, KIF26A, RPS27A, GMPR, PTX3, TOMM7, SPIN2B, CNTNAP2, HSPB1, NR2F1, IRX4, DDAH2, LRRC27, TSPAN9, XPO1, ALDH1A1, KCNK5, MVD, TK1, CYP26A1, WFIKKN1, GRAMD1B, PBX1, A2M, TTYH2, MT-ATP6, CDKN2A, LRRC55, EBP, ATP2B4, VAMP5, PJA2, ARX, FXYD5, CYP26C1, CLU, CYSTM1, LGALS3BP, CRIP3, SP8, EN2, MRPL16, TCEAL2, ETS1, SSBP3, CETN2, ZNF503, POU3F2, GALNT12, CYB561, CD99L2, SALL1, MRTFA, FZD10, STK17A, ALOX15, PRTG, TSPAN11, TSPAN4, RFX4, MTPN, GPC4, GGCT, CRTAP, WLS, MMP14, FKBP5, DCC, RTL5, APOC1, GRN, MIF, PUM2, DNAJB1, CXCL14, EGF, S100A11, MT2A, COL4A6, COL4A5, NAV1, INSIG1, GNA13, TRPM3, TIMM17B, IRX2, MXRA8, FAM124A, HMGA2, DRD4, SORCS2, TPBG, SOX3, IRX1, ELAVL3, SPRY2, SAMD5, RGCC, IRX5, MAGED1, L1TD1, RND2, NMU, SEMA3C, TUBB6, ARAF, DISP3, RBX1, TUBA1A, RPS15A, FABP7, DISC1, HDC, VRTN, SIX1, RASSF2, COL4A1, NES, MT-CYB, S100A10, PPP1R14C, CDKN1B, CFAP77, C6orf132, GOLM1, MID1IP1, RGN, ADCYAP1, LIX1, HPDL, ECE1, ID3, INSIG2, PRAG1, ME3, GALNT10, VGF, HBD, CCND2, SOST, SOX11, ST13, WNT3, PLEKHG3, RANGAP1, TAGLN3, COLEC12, MECOM, IDO1, CCNJL, TRH, PICALM, POU5F1, PDIA4, LOXL2, LAMA4, JADE3, PRPS1, CNN2, RSPO2, MAP3K13, PNCK, WNT4, DLX2, NFASC, NKX6-1, RAB33A, DPYSL3, RPL37, DGAT2, MARCKS, SSBP1, DOC2B, LIM2, LZTS1, PAX8, CRYGD, SLC35A5, TSPYL2, VAT1L, FEZF1, IRAK1, MAPK10, SEMA5B, MCAM, SLIT1, LRRC8A, CSPG5, PALLD, NRN1, ADCY2, CCKBR, COL1A1, DMRTA2, ELN, GADD45G, TNFRSF8, SERPINF1, OLIG3, MSX2, SPARC, FEZF2, PRRX2, TNNI3, CNPY1, SALL4, DLL3, FHOD3, TMEM176B, IDI1, IGSF21, DNMT3B, SIX3, PTPRZ1, SSR4, POU3F3, PIK3C2B, PREX1, MSMO1, ALKAL2, ALPL, SALL3, PAX6, VEGFD, BARHL2, LOXL1, EMILIN1, MAP4, WNT8B, TWIST1, UBE2C, ABAT, CNTN2, SMS, TOX2, SPP1, COL13A1, CDKN1C, NOS2, DCX, TMEM88, COX20, NRGN, FNDC5, SYT17, PLAT, NKAIN4, COL18A1, RSPO3, WAPL, MT1E, APP, COL1A2, EIF3E, EGR1, TOX3, BARHL1, HES1, ZMAT4, GAS7, EDNRB, PKM, SLC29A4, WDR76, GBX2, PEF1, UNC5C, EBF3, NRP2, DIO3, PSMA4, KRT19, HES6, ACKR3, NSMCE1, SERPINE2, PRDM16, LHX2, PTPRN2, TCEAL5, FHL1, FAM107A, FLNA, PRSS33, SPRY4, CMTM7, COL4A2, KRT18, LRATD2, OTX2, TFE3, SOX1, LYPD1, PCDH18, GYPC, SCCPDH, ESD, CERCAM, DHCR24, NCAM1, GGA2, GLIS3, CAVIN3, CRX, CCDC152, GCNT1, LDHB, SORCS1, CD300A, FDPS, MAGEH1, PDE4B, MFAP4
Column: 41467_2026_78201_MOESM3_ESM.xlsx-DE_genotype_D18-Unnamed_0

Genes (130): SMOC1, TMSB10, RTN4RL1, GNG4, MAP3K13, PIK3R3, VAMP5, CCND1, SLC7A8, CDC42EP1, CXXC5, ZIC1, HPDL, SSC4D, NEO1, LMX1A, LRRC23, DTX4, FOXJ1, RPL5, HLA-E, FHL1, HDAC5, MXRA8, COL1A1, NME3, ADSL, NDRG1, HMGB3, SFRP1, MYL9, SPINT2, EP300, LRRC10B, SOX21, PFKFB3, TMEM134, OLIG3, SLC2A3, SLC44A2, S100A11, CLDN3, CNTNAP2, DNASE2, BRI3, AIFM1, SOX3, S100A6, AUTS2, VASN, LY6H, CA11, DDAH2, SMS, GDF7, PLEC, EFNB3, JUP, S1PR2, ID1, TTR, FAAH, SAMD11, ANXA2, MEGF8, KRT19, GRHPR, DNMT3B, SOST, SEMA3C, NRP2, LYPD1, ASS1, TUBB6, GAP43, GPM6B, LRIG1, RPLP0, WFIKKN1, CDK5R2, MYO10, LGALS1, TNNT1, SYT11, TAGLN, KRT18, RSPO1, GCHFR, ECEL1, COLEC12, TRIL, TNFRSF12A, SLIT3, TAGLN2, IER3, NSMCE1, COL23A1, SST, TMEM132C, WNT3A, CDON, RBMX2, COL6A2, ENO2, RGMA, MSX2, IGFBP3, PDGFRB, ACTN3, SNRPN, RAB33A, TSPAN7, EVA1B, IRX3, BMP7, CSRNP1, RPL15, IRX5, APC2, COL18A1, GGCT, TBC1D32, FGF13, PCDH8, SKIDA1, RBX1, CDH6, C19orf81, IGFBP5, ERBB3
Column: 41467_2026_78201_MOESM3_ESM.xlsx-DE_genotype_D5-Unnamed_0

Genes (411): MT1E, PSMB4, DEF8, DTNA, KCNAB2, MXD4, EPHA2, TUBA1A, SHFL, DUSP4, TMEM51, CCN1, PKIB, SFRP1, CENPV, EEF1A2, CDKN1C, DDIT4, SMAD4, CACHD1, PRRX2, PRPF31, SPATS2L, KCNN1, H1-0, ZNF516, C8orf58, LYPD1, BOK, COL12A1, SLC16A3, PIM2, LTAP1, CXXC5, CTNNA2, ACTA2, COLGALT2, KLF15, COL4A2, FBXO44, KAZN, HMGCR, ITM2A, TXNRD2, NTPCR, CIMAP3, GEMIN8, BCL3, GALNT9, DNAJC8, ENTREP1, USP3, ANXA2, CHAC1, SFRP2, LBH, MAPK3, IMPDH1, ADGRB2, ZNF687, IGSF1, EFNA3, IGFBP7, PSD, UNC5A, ZNF644, PODXL, FRMD4A, NPTX1, F12, OLIG3, IGDCC3, GFOD1, HDAC1, MXRA8, HSD17B14, MAN1C1, CALD1, RPL22, PLAAT3, ADAM19, LRIG1, IER3, KDF1, SAMD1, CYP26A1, CTDSPL, FGFBP3, TCEAL5, ARHGEF40, DOC2B, FOXB1, PTH1R, ENTREP3, RHBDL3, MYH9, SOX3, ENO2, TAGLN, PDLIM2, MT2A, FZD2, RBX1, SPRY4, TTYH3, JUP, MARVELD1, P3H4, NRXN2, TSTD1, COL18A1, COL5A1, PDGFRA, SH2D5, CEBPB, SLC8A2, MAD2L2, EZR, LRP2, PLEKHG2, DDRGK1, NAT9, TSPAN4, ADSL, PRDX1, ARHGAP1, NNMT, TNFRSF12A, HBD, FAM32A, ST13, VIM, TMEM88, WLS, SORBS2, SEMA3F, COL26A1, TRAF4, KIFC3, S1PR3, CDH2, AUTS2, BNIP3, HES5, PDGFB, EIF4A1, FJX1, CIART, CDC7, PRXL2A, COP1, CALCOCO2, PFKFB4, ZNF775, NRTN, MROH8, FOXH1, PINK1, MYO1C, THBS2, AGPAT2, SSBP3, GCNT4, COTL1, NECTIN2, CCDC92, RRAGC, TK1, SOCS3, AMOTL2, GAL, PTTG1IP, DPYSL5, PANX2, SV2A, DNMT3B, AKT1, AXL, SEC61A1, CELSR2, FRAT2, TGM2, CSK, SLC38A7, MAST4, EPS8L2, CBFA2T2, COL9A3, SAMD4A, IGFBP3, EP300, SERPINE1, CXCL12, PKDCC, C11orf96, ATP8B3, PLEKHH3, HAPLN3, CDK18, FLNC, PCSK9, PLEKHG3, QPRT, PMVK, CMTM3, FBXO2, AKIRIN1, SLC3A2, ADRA2A, KCNH2, PBX1, CADM1, ADCY5, ILK, CFDP1, LFNG, PTPN1, APC2, DUSP6, SESN2, FGFR3, PXN, TUT4, LDB2, RASGRP2, GRIN3B, VPS45, MYOF, LIMS2, PLEKHB1, GGCT, PSRC1, FST, CKAP4, RHOB, TMEM109, ADA, GAP43, PDK1, MYLIP, MYL7, SPARC, SELENOP, CABP7, CACNG8, PNMA6A, PYCR1, TCEAL4, AJUBA, ATP5IF1, MX1, LHFPL6, LOXL2, ATP1B2, TMEM186, KIF21B, TMEM59, CNN2, MT1G, SLC7A5, MSI2, HLA-DQB1, CHCHD10, TLCD3B, CAV1, TMEM151B, ATP2A3, MT1F, PDE4C, TERF1, FAM241B, GADD45G, PMEL, DBNL, NSDHL, MDFI, PLK2, MYL9, CAPN1, FAM20A, CDKN2A, TTYH1, BCL2L11, GLIPR2, SYT7, FAM162A, IGSF8, KDM4A, LOXL3, DAP, EFNB1, SIX3, MYL11, PKM, COL4A1, ADAMTS1, TMEM132A, ECH1, TESMIN, CCND2, PDGFRB, BST2, VIPR2, ELAVL3, ODC1, KMT5C, RPL22L1, PTN, TLE2, UTF1, MYCL, PHGDH, AARS1, CCND1, C19orf81, LSS, ACTN3, SMO, FAM171A1, VEGFB, ZNF385A, TEDC1, PLXND1, SLC7A6, TPM2, MED18, ID3, GDAP1L1, AMOTL1, IDI1, RUSF1, ALDOC, KAT6A, SPSB2, CLDN3, NPPB, GUCA1A, ARHGEF9, CRABP2, BCAR1, ACKR3, PGM1, COL2A1, IGFBP4, TCEAL2, PRKCG, UPK1A, RIPK1, ACAT2, TIPE1, CNN1, SPTBN2, CEND1, NRDC, CAMKV, COLGALT1, MAPK10, IDO1, CHD7, HTR1D, MAP1B, PLPP2, ARSL, FEZF1, TPM1, CCN2, CCDC85B, SFRP4, ZNF777, AGAP3, SERPINB1, ACTG2, AHNAK, PLPP3, TES, ENO1, DAPK3, S100A6, COL6A1, PDLIM7, PYGB, NEDD9, CAMTA1, UQCRH, LITAF, FGF11, WASF2, MAP3K13, GALNT16, TWIST1, TENT5B, ENC1, ACTN4, GJC1, COL1A1, INHBE, SPATA33, ADM, DDX52, MICAL1, NPPC, CDH6, MT-ND1, ENTREP2, SOX15, CYFIP1, CPT1C, BMP7, PDE4B, GDF3, CBFA2T3
Column: 41467_2026_78201_MOESM3_ESM.xlsx-DE_genotype_hPSC-Unnamed_0

Genes (567): KIF19, CFDP1, LOXL1, PTH1R, XPO1, IDI1, CEBPB, COL18A1, SYT7, TRH, UNCX, EPCAM, PICALM, DISP3, SH3BGRL3, HSPB1, MVD, ITPR3, CMTM7, IDO1, FNDC5, IGSF8, SERPINH1, LIM2, RAB32, KRT18, PLOD1, PHGDH, RPL11, DIO3, PRSS56, KLHDC8B, SFRP1, LRRC23, GADD45G, WFIKKN1, AKIRIN1, CBFA2T2, FBXL16, ENC1, FOXB1, ZEB2, IRX4, MT-ATP6, CALB1, AUTS2, TMEM130, SHB, LSS, SALL1, EFNA3, PHLDA1, LITAF, DDX52, VAX2, FGFBP3, ID3, PIM2, HES1, FHOD3, CDK18, LHX2, LDB2, L1TD1, ERCC2, FBXO2, LGALS1, GEMIN8, CELSR2, PKM, POU5F1, DUSP6, TNFRSF8, CNMD, UNC119, TAGLN3, HES6, LRAT, DUSP9, JAG1, CSPG5, PIK3C2B, PIK3R3, AASS, RPS8, PRPS1, WSCD1, MFGE8, NNMT, MYL9, CPT1C, NRN1, GDF7, AMOTL2, PKIB, HES5, DNAJB2, SLC7A5, CNTNAP2, WNT4, ADM, GAL, SPINT2, ELAVL3, KAZN, ZMAT4, GMPR, ATP8B3, HLA-E, TMEM88, EBP, MIF, CYP26C1, ERBB3, IFITM3, IRAK1, CPLX2, CPT2, ALKAL2, GCNT1, CPT1A, PSD, MYO10, FST, APELA, GNL3L, VPS45, RGS16, C19orf81, JUP, COL11A1, FZD10, GSTP1, ECEL1, OTX2, ADCY5, BAIAP2, TGM2, CCDC92, GAS7, ENO2, RND2, FXYD5, COL26A1, C8orf58, NECTIN2, DRD4, GALNT10, IGFBP3, NEFH, TLE2, SPP1, KIF5A, CERCAM, TMEM158, RHBDL3, CLU, CABP7, ENTREP3, TMEM176B, VIM, SLC8A2, CKAP4, ATP2B4, CD24, ASS1, RFX4, EIF3E, ODC1, TPPP3, RGS20, DMRTA2, KRT19, DOC2B, COL9A3, SSBP3, ANXA2, VASN, RAI14, LMX1A, PLK2, S100A11, RGCC, POU3F2, HTR1D, CBFA2T3, TXNRD2, PRXL2A, SYNGR2, MYOF, KCNN1, HDAC5, LY6H, CD99L2, CCND2, CENPV, SDK2, ATP5IF1, PDLIM7, PLAT, MICA, TTYH3, ACTN4, TOMM7, SPTBN2, EEF2, SPARC, RHOB, FBN1, TLCD3B, DLL1, BARHL1, CDH6, MAPK10, PGM1, BST2, AXL, GALNT16, TEDC1, GPAM, SLIT3, RBM3, TENT5B, LHX5, SKIDA1, NEDD9, GPM6B, TIPE1, SMOC1, IRX5, CIMAP3, TPM1, DRAXIN, SMO, GOLM1, PHF6, CNN2, CD81, NOS2, BCAR1, CXCL14, COLGALT2, APOC1, CA11, APOE, STK17A, RTN4RL2, MT-CYB, CCKBR, GREB1L, POU3F4, COLEC12, GAP43, ENTREP2, LMTK3, ACTN1, CCND1, SMS, FEZF1, PCDH18, PTTG1IP, PDE4B, LYPD1, ELMO1, CYP2S1, ATP1B2, SLC16A3, ADGRG1, ADRA2A, ALDOC, PMVK, CALD1, GNG3, ARL4C, ID1, BNIP3, SERPINB1, NFASC, RAB13, NDRG1, PDGFRB, PBX1, GALNT12, ZNF503, RAB33A, MT-ND4, DNMT3B, GCHFR, AJUBA, NCALD, DHCR7, MFAP4, VAT1L, TATDN3, PYCR1, ACTN3, ECH1, IRF2BPL, PFKFB4, THBS2, IMPDH1, STOML3, CLDN3, FDPS, MTPN, MCAM, PCDH8, FRAT2, SPSB2, SAMD5, SOX8, DPF1, NRTN, LDHB, EN2, MAD2L2, MAPKAPK3, TMEM109, AGPAT2, SSBP1, AMOTL1, NTPCR, RGS8, SERPINF1, MSMO1, NKX6-1, SOX3, RSPO3, CLEC11A, CDKN2A, PDGFB, FAM241B, DNAJC8, PRRX2, PJA2, CDKN1C, FADS2, RIMS4, VPS37D, RSPO1, WEE1, GJA4, GTPBP1, PMEL, SOX1, EDNRB, TMEM51, QPRT, EFNB3, NRXN2, RASSF1, MYCL, MROH8, NES, BCL2L11, PDPN, LTBP1, SPATA33, SIX3, TNNT1, STMN3, SYCE1L, SSC4D, EFNB1, CACNG7, CLDN7, NMU, AIFM1, CYSTM1, ZDHHC9, ZNF516, IGDCC3, SPATS2L, ADAM19, NOTUM, CYP26A1, RPS15A, RASSF2, CNIH2, ESD, CDH1, CTNNBL1, PYGB, NPPC, CDKN1B, GTF3A, LFNG, TPBG, EMX2, EXTL2, SFRP2, COL4A6, WSCD2, PLEKHH3, SEMA5B, UPK1A, COL6A2, TMEM134, CDH2, SOX11, PAX6, EPHA2, DPYSL5, CMTM3, IRX2, MAP4, SOX15, CCN1, PSRC1, CDKN2D, EEF1A2, WNT7B, RBFOX1, PRDX1, KIF21B, GPC4, COTL1, PRSS33, TUBA1A, SH2D5, DPYSL3, APC2, PBDC1, GABRB3, CCN2, EBF3, ACTA2, DCX, LEMD1, RTN4RL1, LRATD2, SLC44A2, PPP1R14C, CHCHD10, DEF8, COLGALT1, BMP7, TUG1, SERPINB9, CCDC85B, MYH9, GUCA1A, FBLN2, PCOLCE, LRP2, RSPO2, RTL5, TMED3, PSMB4, IRX1, H1-0, FGF11, NPTX1, IER3, A2M, NR2F6, LRIG1, ME3, WBP2, LHFPL6, OLIG3, HBD, LOXL2, S100A6, PPP1R10, DDIT4, APP, CHLSN, RPL5, COL4A1, NBL1, IRX3, TMEM151B, TIMP2, CHRNA4, TK1, FGF13, ARHGEF9, ETS1, KCNK5, SH3RF3, NFATC1, AHNAK, SLC3A2, MXD4, MAN1C1, HMGCR, DTNA, KCNH2, ECHDC3, ARHGEF40, NSMCE1, WLS, BCL3, PIM3, BLVRB, PTX3, SYT2, HSD17B14, MYLIP, PTPRN2, SELENOP, PKDCC, KREMEN1, PANX2, ZNF385A, MICAL1, GBX2, WAPL, TERF1, FGFR3, SOX10, DTX4, TSTD1, TCEAL2, SESN2, PDGFRA, CFAP77, SHD, PALLD, ATP2A3, HPDL, ZNF775, CADM1, AGAP3, TESMIN, IGFBP5, GPC3, LAMA4, COL2A1, C11orf96, FADS1, BEND5, NSDHL, TTYH1, COL13A1, ARX, ADGRB2, CRABP2, PTPRZ1, DGAT2, NR2F1, ACADS, TMEM145, SAMD11, SV2A, ENO3, SCGB3A2, MAPK3, CRX, EXT1, INSIG1, FEZF2, CNN1, DNASE2, GDAP1L1, POU3F3, ADCY2, MACIR, MT-ND1, COL9A2, CALR, S100A10, UNC5A, SPMIP5, HNRNPDL, FLNA
Column: 41467_2026_78201_MOESM3_ESM.xlsx-DE_across_genotype_development-Unnamed_0

Paper: PMC13714267
